Paper: PMC3261708 (part 2 of 2)
Gene lists read by software from the paper's tables and supplementary files (Rummagene). Names were converted to human gene symbols, whatever the organism studied; row order is not kept.

Column: msb201167-s3.xls-S2-Unnamed_3
Caption: Supplementary Table S2
Genes (1615): STAMBP, PHF13, UBL7, POLR1B, LIG4, ZZZ3, RPL17, TNNC1, PRPSAP1, DRG1, SIAH1, STUB1, OIP5, VANGL1, ORM1, TERF1, STAT5B, RNF213, ZMYND8, NME3, RPLP0, THAP6, GLRX, GPHN, ZBTB22, HNRNPUL1, SULT1C2, TMED9, ZNF200, ARL8B, AGPAT2, RASSF5, SIAH2, SHKBP1, TIMM13, TGFB3, AZIN1, SLX1B, SAE1, NPM1, CREB3, SAFB2, PRDX2, TBK1, LEFTY2, ZWINT, RPL3, SRSF9, GPBP1, PLSCR2, ZNF202, SREBF2, RABEPK, BUD23, AP4S1, DDIT3, TIRAP, RPS6KB1, CMTM4, MBIP, KRAS, ZFPM2, ALDH2, HK3, RIPK3, HSD3B7, EDC4, DGCR2, SOCS2, RSL1D1, PRKCI, SQLE, PGBD3, MTIF3, TSNAX, FGB, RB1, TICAM1, HLCS, SDCBP2, DNAJA1, SH2D2A, ZMIZ2, ZBTB18, RPL18, YWHAG, TONSL, UGT2B7, SOCS5, TSPAN1, PKIB, AK2, CEBPA, NTRK2, MAPRE2, RBL1, PIGY, PLSCR1, TUSC2, DESI1, CRKL, TRAF3, TRIM25, IRAK4, HES1, RPL11, MDM2, TCEA3, IFNGR2, SNX5, DGAT1, ZNF566, NELFCD, KRT18, RPL7L1, USPL1, JUN, GDE1, UBA1, HLA-DMA, CCND3, MPZL2, WNT4, LPL, PNPLA3, CPD, ZBTB5, UNG, NAMPT, RB1CC1, SLC39A1, ST7, PLK2, RAB40B, DUSP3, RPUSD1, IL24, ELOC, SNX2, LDHB, PYCR1, POMGNT1, TUBB4B, ARL2BP, CDC45, PPP3R1, SLC19A2, TAF7, TRIP6, TBCD, PIP4K2A, SETD1A, ARRB1, TPPP, PRDX6, SOS2, RMDN3, RAC1, RAF1, MIF4GD, CIB1, GPR3, DAZAP2, CEBPE, TSSK4, RARB, KXD1, SCTR, SPATS1, GC, PTPN1, TNFSF13, ZC3H12A, CDC42EP2, TXNDC11, WDR89, RCVRN, RAPGEF5, TP63, GAPDH, ZNF16, PPM1B, SEMA3B, CREM, SYNPO, TNFAIP1, RMND5B, SGK3, SEC24C, MLXIPL, FANCC, BIRC5, MYOD1, PSMB7, GORASP2, MAPKAPK2, HSPD1, LMO2, MED1, MYL3, RNF11, RING1, HLA-C, RACK1, TIGD7, PRMT6, QSOX1, OXA1L, PEBP1, PICALM, GKN1, TRAF1, NHP2, TMEM101, MRPL44, BCCIP, PRDM4, EPS8, SKIC2, SET, SERPINA1, LEF1, PSMD4, RGS2, ALDOB, SEPTIN10, KAT2A, PFKL, DVL2, IL9R, NACA, S1PR1, OLIG2, PTPN5, GAREM1, PLAC9, DEDD, GNPNAT1, GALNT6, TRMT61B, FUS, CLIC1, RUSC2, RPL15, ZSCAN18, TIMM8B, PLN, PAK1, DDI2, RANBP9, PTGES3, SEC13, TDG, MAP2K7, GNB5, PSAT1, SEZ6L2, HLA-DPB1, NFKBIB, TIMELESS, FZD5, PSMF1, TCP10L, CDC27, TLE6, MCM7, STAT2, UGP2, PIAS2, POLR1D, HOXD9, PRKAG1, RGS16, SULT2A1, TWF2, VTN, PRDX1, TRIAP1, TRDMT1, FKBP8, EFNB3, RPS6KC1, FGFR1, CDK2, HNRNPC, PEF1, ICAM1, RIOK3, BCL2L11, STK4, RIMS3, RPL27A, RBPJ, BUB3, TRIM37, S100A13, SRPRA, PRKD3, NUF2, CREB3L3, SLC38A3, RABEP2, SMYD3, FXYD6, PHF11, BAG1, MAPK7, RPL34, FHL3, GPT, RCHY1, USP53, SH3GLB2, SLC33A2, TRAF5, TCIRG1, PDIA6, RAB30, MED27, TAF6L, ABCC6, BTN3A3, SEC23A, PHF10, MPP3, HMOX1, HMBOX1, WAC, RPL38, TRIM23, SLC35A3, NNMT, MAP3K2, PRDX3, PUM1, GEMIN4, MTMR3, NOPCHAP1, NRGN, TGFBR2, ZNF302, ELF4, ST3GAL1, PIAS3, DAAM1, FBXO38, ALDOA, FOXB1, FICD, MC4R, RIPK1, SRRT, EXOSC5, U2AF2, PCBP1, YY1, PPARG, STX11, GRN, NXF1, GNB2, NR4A1, SEMA4A, RXRB, LAMTOR3, SMARCC2, NUP62, PSMA7, IL15RA, CRELD2, SEC11A, MDM4, RPL8, STEAP4, POLR1H, VIM, TOX4, MAPK1IP1L, RPS6, PEX6, TCF4, STAT3, KMT5B, SEC24A, RPL28, RNASE1, GYS2, SLC22A2, RPN2, TTLL3, TGFB1I1, LARP4B, ZPBP, RAP1B, RBM15B, GOT1, TRAF2, HOXA1, TTLL12, GUSB, TNIP2, ECE2, RPS27, HP, ST6GALNAC4, YTHDC1, UBE3A, ZNF446, ZBTB25, IL3RA, UGDH, NAT14, SNX17, RPL14, GAA, HRG, ADH5, SMAD2, NR0B2, TADA2A, FBXO25, NPDC1, LAMTOR2, SUMO1, XK, SOX8, PPARA, EP300, SPATA24, SELENOI, GRIK2, SSR1, UBE2K, GABRA4, ID1, GLYR1, CHRD, SERPINA3, SKIL, SESN2, STAM2, RHPN2, GJB3, RAB5A, THBD, GFER, SOD2, SDF4, ZNF677, TNFRSF1A, RIMKLB, RASIP1, ZNF593, EHD4, PEX5, TDRD7, CDK4, PLPP2, VSIG4, HARS2, PLLP, MAGED1, CASP6, PCM1, ZNF395, IRF7, NCK1, ZNF576, TDRD3, KPNA3, SCAF1, EXOC2, HAMP, HPX, SFPQ, NECTIN2, SNRNP70, G6PC1, PSMA2, ZNRD2, SGTA, GLUL, ZNF830, FAM110C, GARIN6, NDUFS2, AKT2, PSMA3, STAT1, PPP2R1A, GULP1, RPAIN, GMPPA, RARA, SHMT1, TSPAN2, RBFOX2, TCF21, UCK1, ZFTRAF1, CPT1A, TOMM40L, MYD88, NACC2, HINT1, UMPS, BHMT, LRPAP1, TMEM9, XRCC6, KPNA1, MTA3, RPL26, TAGLN2, RPL7A, RABGAP1, RGPD5, PPP2CA, RPL13A, LMNB1, HPS6, PSMD14, CBX7, NFE2L2, LAMC3, CYBA, COMMD1, TMBIM6, MSTO1, COX8A, SLC37A3, FUBP1, CPNE1, SNAP29, TMEM184C, NSL1, SNAPIN, GIT2, INPP5K, TINAG, AGXT, SLC23A2, GMFG, SFN, FAS, ZMAT2, DDX52, PTAFR, BAG6, TMEM14C, PNKP, PYGL, PPM1G, ZNF451, GATM, GBE1, MAGEH1, RIF1, ST14, ZNF670, PGAP4, ECHS1, SURF1, PRKACB, ZNF32, SGCE, TANK, NEUROD4, RPS27A, IL7, NME4, TMBIM1, SH3GL2, KRT8, CD14, NFKB1, GAMT, MYOG, PXDN, SDHC, PIH1D1, RPL6, TINAGL1, PIN1, HSD11B1, RPLP1, RHOA, LTBP3, PCDHGC3, YWHAQ, NME7, SH3GLB1, TRIP4, DSE, RPS20, PRRG4, NXT1, ZNF785, SNRPD2, SPHK1, TCEA2, RBBP8, PPP2CB, CRYL1, WNK1, ZNF420, C1QA, RBM18, PER1, RPL10A, NFKBIZ, HLF, PRKCA, VTI1A, CTBP1, TRIM43, NTF4, CDC42EP1, RPS7, MAP3K3, PHB2, RPL19, SMARCD1, SH2B1, UQCRFS1, RNF32, GSR, TESK1, MRPL2, TXNRD1, RORC, YWHAE, EBPL, CKMT2, LNX1, LRRC4C, ID2, FEM1C, TUBA1B, ATP13A1, HERC3, GTF2H1, SLC2A5, SOX12, PTPN4, CHPF, CDKN1A, TMEM165, HSPA6, HSPA5, GK, SOX13, IL1RAP, SORD, CAMK1D, STAT5A, ART3, HSPA13, NUMBL, TSC22D3, GPRC5B, PRKAA1, OSBPL10, CYP3A5, SLC66A2, RPS14, NNT, RUVBL2, BCL2L1, NUP205, PGD, EPHA8, SOCS4, CLEC7A, GLB1, TMX1, PPP1R15A, PML, ERCC3, PIDD1, ELN, SRRM1, TXN2, MAP3K8, WBP11, KEAP1, TGM2, ZNF281, KHDRBS1, MSX1, SRM, MLKL, SKP2, PARP1, PIK3AP1, PAICS, SERPINF2, POLR2G, TBC1D23, TPD52, TMED10, ZSCAN26, PXN, RABEP1, MAFG, IPO13, DUSP9, PPARGC1A, POLR2J, SRPK1, RPS6KA3, PSMC3, MYL2, TRIB2, ASL, WFDC1, SLC43A3, DDC, PAX6, EXOC5, SLC5A6, MCC, LBP, TPD52L2, CAPN11, IRAK3, YWHAZ, RAC2, PDCD6IP, ZNF177, TBL1X, KCNK5, TMEM39B, SCG5, NME2, RIOK2, CCL14, UBP1, MYH9, LSM8, PCBD1, STK17B, PRKACG, FLAD1, COPS5, RAD18, LDHA, REL, HNRNPK, POLR2L, FAM171B, PLG, VIPR1, HLA-DRB4, RRAS, TTF2, SUPT5H, SGK2, ZNHIT3, RALGDS, MDH1, SSB, PHRF1, TXN, TICAM2, WASL, CLU, SPRY1, SUN2, TRIM22, ATF4, TSFM, CERS2, HCK, PRDX4, SHPK, FGF21, SF3B3, MAPK6, PRKCSH, NMNAT1, PIK3R3, ZNF219, DPP4, PEX19, LUM, CDC25A, SUOX, JAK2, THPO, PINX1, JAM2, RPL35, NEK3, TEAD1, FBP1, CPTP, PPM1K, RUFY1, LDB1, MYOT, RNF114, SLC16A7, PYROXD2, SPEN, DAPK3, DYRK4, UBQLN1, SLC17A9, TPM3, RPL30, SORBS1, STIP1, SRSF1, RELA, CP, HSD17B7, TLE1, WNT2, THAP11, STAT6, TMEM63B, VTA1, MVP, EGR2, ZDHHC12, TASOR, PAX8, PPP1R3B, FJX1, PACRGL, SOX30, EMP3, IMPDH1, GJB2, DEAF1, TCF3, AKAP19, SGK1, PLK1, SPOP, GATAD1, SKP1, CETN2, RANBP2, PIK3R2, TEAD3, AZGP1, PSME2, UQCRH, ZBTB49, RNF152, UBQLN4, SNRPD3, PILRA, SPATA20, RPL37A, TOM1L1, ZBTB8A, GNMT, DMD, FBXL5, TUBA1A, WIPF2, CBX1, RDH12, RRAGC, PSMB2, ENTR1, PAK6, NEU1, ARNT, TNFAIP3, TRAPPC3, RIC8A, PFDN6, SND1, MAP2K3, NHLH1, SAT1, ZHX1, RPS28, OFD1, VAMP8, CUL3, CASK, SEL1L, KLK10, PLEKHA4, NEK11, FHL2, RCN3, HADHB, TRMT10B, SIK1, HELZ, SH2D1B, NR1H2, NCAPH2, SETD7, RARG, CCNE1, MCPH1, GPD1, UBE2D4, UBE3C, CEACAM5, VCP, RPL23, UGT1A4, PRKRA, RGS17, CSNK2A2, NDUFB7, SCYL1, YWHAH, LY6D, CST9L, MT2A, NDUFAB1, GOLGA2, SOX18, STK33, HAGH, MEST, SIPA1, IGF1R, STAB1, TMEM184A, MAPK4, PDHB, RGL2, HSD17B4, ASB10, PPT1, MAPK8, HNRNPU, SOX6, PYCR3, MYB, BTK, LSM7, RPL31, RPA1, EXT2, NDUFB9, SIL1, SEH1L, SUMO2, RASGRF1, E2F4, MAPK9, GEM, KLF11, PVR, RPS15, ZNF468, LTBR, NEUROD1, MYC, GMEB2, JAK3, RPL23A, TP53, SDCBP, EPO, WWC2, NR3C2, RRAS2, PLIN3, CD93, ICA1, PHC2, STRBP, NFYB, SIGMAR1, MTAP, STK3, ZFPM1, E2F6, ZMYND11, ASS1, ZRANB2, TFG, BEX3, RFC3, TOM1, VPS35, CYFIP2, DIDO1, CTBP2, PTN, STK11IP, NME1, HLTF, NR2F2, PHF20L1, CTSL, TFCP2L1, ZFAND2A, GADD45A, THRB, WAS, TNS2, SLAMF7, FTH1, SRD5A3, ZNF227, NINJ1, RAB4A, SEPTIN1, NFYC, SNX4, NONO, GMNN, NFKBIA, PIAS4, TRA2B, STEAP3, BCAT2, SMAD4, PHACTR4, PIGM, NR1I2, TMPRSS3, GPRASP2, AGO3, ORM2, PMP22, MAPK13, PROX1, RBX1, ECM1, CRYAB, SLC19A3, POT1, PLPP1, EIF3K, HOXC4, RILP, CYP2W1, TES, SOCS6, CHTF8, CIRBP, PPP3CC, CHEK2, SERPINA10, ANKRD17, ZBTB7B, TAF15, EXOC3, HNMT, MATN2, HSPA8, PARVG, OVGP1, TMEM45B, TMEM54, ESS2, PTPRK, NUDT9, OS9, CAMK2D, SERINC3, PCK2, HLA-DQA1, KHDRBS3, CD4, TUBB3, SORBS2, RPS4X, PHLDA3, SDC2, SRF, GP1BA, PELI2, ETV5, PIGN, RAPGEF1, CAT, ZNF207, SDR16C5, MEF2A, MAP3K13, MORC3, SEC62, PRPF19, ACAT2, SHANK3, PON2, MYOZ2, PSMB4, COMMD4, GCKR, ISYNA1, WIPF1, NUB1, RAD51, PPIC, SOX9, OVOL1, HBA1, HNF4A, HTRA1, FGL1, TK1, TCAP, CDC26, NFKBIE, BTRC, WDR59, CEP19, NR1H3, THOC3, SLC20A1, SNX27, ZHX2, PPBP, KAT7, NOL11, MAPKAPK3, NMRAL1, PROSER2, PRKAB2, TAP1, TRIM26, FLOT1, SENP2, RAB5B, RPS29, GOPC, CASP9, SMAD3, SPP1, OLIG1, GRHPR, MAP2K5, RPLP2, LZTS2, TENT5A, NRIP2, TF, SERPINA5, RGS14, SERPING1, SFMBT1, MLLT6, GTF3C2, NFKBIL1, SEPHS2, THOC7, HPD, ZNF273, DPYSL5, TNNI1, ORC4, ZNF596, CSNK1E, NKG7, DCPS, RXRG, PRR12, SEC22B, ANG, MAML2, MCM3AP, SGTB, HSP90AB1, MLH1, TCF12, YY1AP1, LIPC, SMC2, XPO1, PPP3R2, NKD2, IKBKG, ITGB5, TUBA3C, OPLAH, TMEM33, WASF3, ESRRA, SLC27A4, INPPL1, RABAC1, RFXAP, SAV1, SKA2, NSA2, STXBP3, MBD4, NAGPA, SQSTM1, HADH, F11R, YBX1, SH3BP2, ZBTB26, DTX1, HYAL1, SLC22A1, TSC22D4, FCHSD2, RHEB, CD8A, H1-2, TMC5, KPNA2, BPGM, GMPS, COXFA4L3, SIPA1L2, RALGPS1, GNG12, VEGFA, IGFBP2, HEMGN, ULK2, RIDA, ZNF184, MSLN, TRAPPC4, CDK9, ITGA5, GANAB, GSS, ANKRD28, HSF1, SNX7, RECQL5, CDK11B, DCXR, GCNT3, CEL, WTAP, DAXX, XRCC2, ENO1, EDA2R, CALML3, GADD45G, ITPRID2, APOA1, HIVEP1, CDK17, APOB, GPR22, RTN4, TAF9, PKM, GAS7, GSDMB, SNRPN, NDUFB8, IRF2, SOS1, LGMN, PDCD6, TAB1, RELB, CYP2E1, DKKL1, TSSK3, NAE1, FBLN1, FOLR1, PSMD10, MAGOH, NUCB1, TCF7L2, MAPK12, TTC1, SPRR2A, MIF, TFDP1, CDKN2C, TP53BP2, TNIP1, SACM1L, NR1I3, PICK1, ZCCHC14, UBE2G2, MBD2, HUS1, ZPR1, MPRIP, RPS6KA5, GNB1, ELF5, CSNK1A1L, EPHA2, PPP4R3A, SERINC1, ARG1, PLIN4, MED20, SCOC, DIABLO, EFTUD2, PSMB3, WNK2, TAX1BP1, POFUT1, MRPL23, GRB14, SPG7, ZNF638, NAGK, MYO1F, LMAN2, RHOD, BLOC1S6, LPAR1, GPATCH8, POLR2C, UBE2I, PCNA, FOXM1, FABP2, THRA, NOTCH3, VPS18, NPY, HMGCL, SOCS3, TM9SF1, INO80E, ISL1, EIF4E, SNU13, CRIPTO, RFX6, TPX2, P2RX4, SART3, TSG101, U2AF1, TRIM24, HSPA1A, RAB23, DAB2, NT5C3A, NTRK3, SPPL2A, FADD, SELENOP, ETV1, RBP1, USP7, TRAF6, SNX1, CREB3L2, KRT14, WT1, UGT2B10, KCNK4, TUFT1, MAP2K2, PCK1, GPC5, TRIOBP, MAPKAP1, RDH13, ZC3H7A, TMEM37, RPS6KA2, VDR, PNISR, PTGDS, MMP23B, RPS3, GLUD1, ZNF267, RPL27, CKAP4, STOX1, THAP7, WWP1, MBNL1, TAP2, TRIM38, LZTFL1, LSM3, SRSF11, P4HB, LY96, SNX22, SOX10, PFKM, TDP2, GCLC, GGA1, NOXA1, RPA2, UBQLN2, RRAD, FFAR2, PDHX, ORC5, RANGAP1, SOX5, IMMT, ZBED2, ITIH3, UBE2C, PSMA1, PIK3R1, INHBB, BACH1, TNFRSF1B, PTBP2, PSMC4, TMEM176A, NUCB2, EEF1D, CLTRN, JUP, MSN, SERTAD1, UGT2B4, MAP3K10, RPRD1A, TNK2, FN1, JUNB, ZMYND10, NMI, KLRC2, CISH, GFUS, PDE4DIP, SSX2IP, ZNF641, GLRA2, HLA-DRB3, EIF2B2, KCTD5, CYP17A1, SNUPN, ARFGAP1, NOD1, QPRT, MAP3K11, NEDD1, MORC4, LAMB2, POLD2, EWSR1, RPS11, UBTD1, BHLHE40, XRCC5, RNF181, TAB2, GNAQ, LTBP4, G3BP1, MAPK10, RBP5, KARS1, MAPK14, TSSK2, ZBTB16, EFNB1, P2RX7, MAK, RPL37, SNX6, SNX21, MAD2L1, SUGT1, STOM, GSK3B, SP100, ZNF160, UGT1A1, MRPL12, GTF2I, NEK6, DCTD, PCBP2, PPIB, TFAP2C, PRKAR1A, ZNF175, SGCD, GRB2, RCN1, NHERF1, MGA, EMID1, ZFAT, NFKB2, YLPM1, RXRA, LYAR, ZNF346, PCGF2, TMEM106A, FURIN, ELL2, MAPKAPK5, CTPS2, MAP4, RASL10B, GCLM, PFKP, SSU72, NEDD4L, ULBP2, TRA2A, RACGAP1, DPH3, SPSB3, PTH2R, NFRKB, PLAU, GTF2B, HADHA, RCC1L, RPS24, CSNK2B, DDO, TRIM2, TRIM8, TFEC, TMED2, KBTBD7, PPM1A, TFR2, KLHL5, GNAI3, TRAP1, PLA2G12A, MAP1LC3A, TLX3, IL18, RAP1A, SNX13, USHBP1, GORAB, NUPR1, CXCL9, RXYLT1, TSC22D1, VWF, F2, MAPK1, MAL2, TAF1B, EZR, RPSA, REEP5, TPD52L1, RPS6KB2, NFYA, TAX1BP3, TBX21, BUD31, F2R, MAPRE1, NFE2L1, IRF1, CDC16, PHF5A, CXCL8, EEF1A1, CDC6, FAM110A, SNF8, PPFIBP2, SETDB1, GTF2H2, COX6A2, ZAP70, TSN, UTY, BCL11A, RBMX, MARK1, SPSB2, SIVA1, TLR4, CTNNAL1, SCRN3, MUC20, SFRP1, CDCA3, MKNK1, HGD, NFATC4, TAL1, SF3B4, MITF, REPS1, HLA-DMB, EHD2, MAP3K20, MKNK2, YME1L1, MYO5C, TRMT6, SLC10A1, TLR7, PSMC5, SH3GL1, WIF1, POLR1C, WNT7B, MYBL2, STARD3NL, GYG1

Column: msb201167-s11.xls-S10-Table_S10_The_crosstalk_interactions_that_link_two_different_signal_transduction_pathways_in_HLPN
Caption: Supplementary Table S10
Genes (39): TAB2, DVL3, RELA, JAK2, BDNF, MAP3K13, CCND1, PPP2CB, PIAS1, NR4A1, MAPK7, ATF4, PLA2G1B, BAD, CAMK2D, ID2, DVL2, P2RX4, GNA12, PLA2G12A, CSNK2B, CALML3, APH1A, CDKN1A, EP300, NUMBL, TAB1, IL2RG, NUMB, CCND3, PRKACB, CASP3, CISH, GRB2, DUSP9, CHRD, SIAH1, FOSL1, ARRB1

Column: msb201167-s11.xls-S10-Unnamed_2
Caption: Supplementary Table S10
Genes (42): INPP5K, SOCS4, STK4, BTRC, MAPK6, HSPA6, BCL2L1, PLA2G12A, GSK3B, SOCS2, SMAD4, PLN, MAPK8, PIK3R2, NKD2, NUMBL, SOCS5, RPS6KB2, RBL1, IL3RA, TRAF2, STAT5A, TFDP1, PPP2R1A, SH2D2A, PPP2CB, RPS6KA5, RPS6, F2R, CDKN1A, RPS6KA2, IFNGR2, STAT3, FAS, ATF4, SIAH1, WNT4, RAF1, TAB2, MAPK4, SMAD3, TRAF6

Column: msb201167-s6.xls-S5-Table_S5_List_of_interactions_between_metabolism_enzymes_in_HLPN
Caption: Supplementary Table S5
Genes (62): UGP2, GSTK1, DCTD, HADHB, GSTA1, NDUFB2, NME2, GPAT4, ARG1, GAPDH, ATP5F1E, CAT, UCK1, ASL, GBE1, COX17, AOX1, CYP3A4, PLA2G12A, DTYMK, ACSL4, UGT1A1, POLR2J, ATP6V0D2, NAGK, CDO1, ALDOA, ACAT1, HSD3B7, NME4, GPX4, ALDOC, NDUFAB1, CYP2E1, PAICS, POLR1D, ALG9, ADH5, NME1, GLUL, BCAT2, ATP4B, GK, PFKL, AGXT2, ADK, IDH2, GLS2, AGPAT2, ASS1, BPGM, ALDH1A1, CYP39A1, CBS, ACAT2, ADH1A, ECHS1, CA1, GSS, PRDX6, POLR2D, LDHA

Column: msb201167-s6.xls-S5-Unnamed_2
Caption: Supplementary Table S5
Genes (59): ADH5, POLR1C, GMPS, PFKM, ALDOB, GSS, GRHPR, GALNT6, GAPDH, GNPNAT1, HADHB, NME2, LDHB, NME1-NME2, ALDOA, DCTD, GLUL, DSE, OPLAH, SQLE, UCK1, ACAT2, PTGDS, PYGL, CAT, PRDX6, CYP2E1, CEL, NME4, NT5C3A, ST3GAL1, CYP17A1, ECHS1, HMOX1, ALDH4A1, GATM, GPD1, PIP4K2A, ASL, HADH, FBP1, POLR2L, LDHA, BCAT2, UMPS, GK, BPGM, SUOX, TRDMT1, UGP2, ALDH2, HSD17B7, UGDH, NDUFB8, PAICS, BHMT, ASS1, SRD5A3, AGXT

Column: msb201167-s9.xls-S8-Table_S8_The_interactions_annotated_in_a_same_KEGG_signalling_pathway_in_HLPN
Caption: Supplementary Table S8
Genes (62): SMAD4, TRAF6, MAPK14, MAX, CDKN1A, PTAFR, IL15, MKNK2, MAP3K20, PIAS3, CSNK2B, PPP3R2, STAT3, GRB2, CRK, FLNC, MAP3K2, IL15RA, PIAS4, RRAS2, TAB2, HSPB1, SMAD2, ATF4, MEF2C, HES1, MYC, NR4A1, DDIT3, PDGFRA, GSK3B, CSNK2A1, MAPK11, CSNK2A2, SMAD3, CSNK1E, EP300, MAPK10, SIAH1, CTBP1, ID2, TNFRSF1A, ARAF, NFKB1, MAP3K8, IKBKG, TAB1, MAPK8, SPRY1, PRKACB, IL22RA1, FGF21, FGFR2, MAP2K2, CTBP2, JUN, KRAS, MAPK1, TP53, ARRB1, STAT5A, GADD45A

Column: msb201167-s9.xls-S8-Unnamed_1
Caption: Supplementary Table S8
Genes (59): RAF1, FAS, CTBP2, RELA, TRAF6, MAP2K7, IKBKG, MAPKAPK3, CTBP1, SMAD4, BAD, RPS6KA5, RPS6KB1, ID2, PIK3R2, SOS1, SOCS4, MAPK10, MAPKAPK2, STAT5A, STAT3, CSNK2B, DVL2, PPP3CC, TAB2, ACVR1B, CALM1, MAPK8, SIAH1, NFKB1, SOS2, CHRD, MAP2K5, PIAS4, MYC, RELB, TGFBR2, NLK, MAPK9, AXIN1, TRAF2, PLA2G12A, MAPK7, STAT5B, NFKB2, RPS6KA2, MAP2K2, SMAD3, TP53, MAPK4, RPS6KA3, SMAD2, PPM1A, APH1A, TNFRSF1A, CD14, PIAS2, EPO, SKP1
